Source: Rummagene, which extracts columns of genes from supplementary tables. Genes are given as human symbols even where the study used another organism, and not in the table's order.

Genes (15): GFAP, HPRT1, OAS1, CASP1, IFIT1, USP18, RSAD2, CARD8, IL6, IFI27, SOX2, IRF7, ISG15, PAX6, GAPDH
Column: JEM_20211121_TableS1.docx-0-Probe
Caption: HPRT1 was used to normalize the total quantity of human cDNA input. Refer to **Table S1**  contains all the Taqman probes used in this work  Click here for additional data file

Genes (451): CSE1L, TF, AHSG, SPP2, CADM1, SPTAN1, FNDC1, CALR, VNN2, HEBP1, C7, SGTA, ANGPTL3, ISYNA1, EFNB2, ACTR3, COL12A1, LTF, CCDC80, EIF4A3, NCAM1, IGFBPL1, A2M, RPLP1, TPM4, EHD3, C1R, APOE, BPHL, HGFAC, CTSC, C1QC, DYNC1I2, VIM, NEO1, TUBB2A, TPM1, COTL1, APOH, ITIH4, SERPIND1, FGA, PSMA4, FTH1, MAN2B1, LGALS3BP, CDH13, KRT18, PRDX2, COL6A2, LTBP4, APOC3, CDH5, HSP90B1, PPP1CC, PTX3, TXN, TGFB1I1, LOX, H1-5, APOC2, GFAP, SDC2, PCOLCE, ACTN4, CDH11, PRRC2A, IGFBP6, HNRNPA1, HPD, OGDH, NPM1, AKR1B1, TOM1, HSPG2, YWHAZ, FBLN1, GALNT5, CSRP1, HSP90AA1, CLSTN1, ADAMTS13, PFN1, COL1A2, ACTN3, PKM, TGFBI, PTPRK, IL6ST, HPX, ITIH5, PZP, HSPB1, F10, YWHAG, PGAM1, YWHAE, SERPINA7, LAMA2, COL6A1, SERPINC1, CP, COL1A1, PDCD6IP, C3, C8A, CD109, HINT1, CPXM1, MT1F, FSTL3, H2AC11, RPS4X, STC1, THBS1, COL6A3, COMP, LGALS1, FKBP1A, TFPI, B2M, NOTCH2, ITIH1, PARK7, FSCN1, PRSS23, F2, APOB, YBX1, PGK1, IGFALS, MSN, CLIC1, PEPD, NAP1L1, DAG1, VCL, VTA1, SPP1, HBE1, DKK3, EFTUD2, RPS3, SERPINE1, MMP2, ALDOB, GRAMD2B, ECHS1, TPM3, CAP1, FLG2, TUBA1B, INS, KRT9, PRDX1, CACNA2D1, ITGBL1, DDX1, SSC5D, NUCB1, PAICS, COL18A1, MFAP4, CLEC3B, B4GAT1, LRP1, TUBB, CFB, CLU, MFAP5, IGLL5, FSTL1, EFEMP1, H2BC12, CUTA, STC2, IGFBP3, GKAP1, IGFBP2, IGFBP4, CCT3, RRBP1, ITIH2, LTBP2, SERPINF1, LTBP1, ACTBL2, PSMB1, AKR1A1, PSMA3, NID2, RNASE4, SAA4, SERPINF2, NAGA, COL14A1, KRT10, ARHGAP20, GCAT, SHBG, COL4A1, MYH11, GMFB, APP, ANXA4, MME, DMKN, ALDH9A1, LCP1, WDR1, CFL2, IDH1, LAMB2, PRG4, PPIA, SND1, CALU, CRYAB, PGLYRP2, LDB3, PXDN, SORBS1, LMNA, EML2, HNRNPK, IGF2, XRCC5, FGG, TLN1, RPL10, FGB, VLDLR, ZFPM2, C4A, AFP, FH, RPL18A, LUM, ITGA2, BHMT, IGFBP7, ASS1, RPSA, C1S, OTC, ELN, THBS4, F9, CLEC11A, HSPD1, ISLR, MT1M, ABL2, KRT2, CST3, FMOD, MYL6, IGFBP5, G3BP2, EFHD2, LAMB1, HRNR, LDHA, ACE, UBXN1, EIF4E3, CFHR5, CDH2, SCG2, GDI2, CAMK2A, CDC37, HBA1, P4HB, RPL15, SPOCK1, DSTN, LDHB, CFL1, SPARC, CKB, POSTN, HABP2, MT1E, YBX3, TPI1, ICOSLG, RCN3, GAS6, LAMA1, BGN, ALDH1A1, CAPZA2, AEBP1, TMSB10, GNPTAB, LAMC1, H1-4, LSAMP, HTRA1, DLD, OLFML3, FBN1, GAPDH, CD44, CRYBA1, SSBP2, HSPA8, MYH9, TGFB2, HSP90AB1, RAB11A, AHCY, C9, CALD1, PCSK1N, ITIH3, CLTC, IDH2, RPS5, CEMIP, PYGM, SERBP1, B4GALT1, FBLN2, PLXNB2, CCN2, ALB, GSTP1, PPARGC1A, APOA4, BHMT2, FBN2, COL5A1, GOLM1, CAT, PPP2R1A, ALDOA, APOA1, ADSL, GSN, FGL2, LTBP3, YWHAQ, PLOD1, CHST3, GSTZ1, PLG, LSM14B, VIPR1, RPL18, HSD17B10, BCAM, OGN, SERPINH1, CNTN1, TNXB, ACTB, MAT2A, COL2A1, GPI, CFH, GC, RBP4, PDIA3, HMGA1, PSMA6, S100A8, CFI, PTMA, ACTG1, FN1, VCAN, VNN1, ABI3BP, CCL2, S100A6, HNRNPD, SKP1, PTPRG, LAMA4, TPT1, FLG, EIF3J, PSME2, RPL19, CAPNS1, COL3A1, RPL8, COL11A1, PTGR1, DCTN1, HBB, KRT1, IGF2R, MT2A, C5, CPN1, TKT, TUBB4B, PLBD2, DCN, F5, THBS2, TAGLN, RPS29, HSPA5, DPYSL2, RGN, S100A11, ENO1, PSMA5, MEGF6, C8G, ACTC1, OLFML2B, AGRN, AMY1A, LOXL2, NAT1, RPS15, ECM1, PA2G4, AOC3, PLTP, EEF2, CPA4, HSPA1A, TUBA4A, FLNA, GAP43, C8B, COL5A2, CRISPLD1, PRDX6, EEF1A1, PPP1R14B, VTN, EFEMP2, NID1, TIMP1, C1QTNF3, GPX3, TMSB4X, TNC, TIMP2, LOC102724652, ADK, TMEM132C, ENPP2, CDH6
Column: JEM_20211121_TableS7.xlsx-secreted_proteins-Unnamed_0
Caption: levels for TREX1 and RNASEH2B KO cells, respectively (Fig. 6, C and D; and **Table S7**)  lists the proteins identified in the MS analysis  Click here for additional data file

Genes (49): HSP90B1, COL14A1, OGDH, ACTN3, FH, IGFBP5, DPYSL2, APOH, ASS1, B4GAT1, COL5A2, B2M, GFAP, DSTN, VNN1, ITIH1, LTBP1, GPX3, PYGM, RPS3, EIF3J, HGFAC, F9, ISLR, H1-5, TXN, SSBP2, SND1, DDX1, TAGLN, PPP2R1A, S100A6, ALDH9A1, PRDX1, PZP, VNN2, GSTZ1, HEBP1, ADK, CCL2, GPI, RPL19, CAP1, C8A, SDC2, CLSTN1, LOC102724652, PRDX6, PPP1R14B
Column: JEM_20211121_TableS7.xlsx-common_significant_proteins-Unnamed_0
Caption: levels for TREX1 and RNASEH2B KO cells, respectively (Fig. 6, C and D; and **Table S7**)  lists the proteins identified in the MS analysis  Click here for additional data file

Paper: PMC8916121
